Gene lists read by software from the paper's tables and supplementary files (Rummagene). Names were converted to human gene symbols, whatever the organism studied; row order is not kept.

Genes (6): C2, C3, C4A, C5, C7, C9
Column: mmc1.docx-2-Table_S3_Bond_Lengths_for_PPAH_and_BPAH; mmc1.docx-5-Table_S6_Bond_Lengths_for_PPAH

Genes (7): C2, C3, C4A, C5, C6, C7, C9
Column: mmc1.docx-3-Table_S4_Bond_Angles_for_PPAH_and_BPAH_1; mmc1.docx-6-Table_S7_Bond_Angles_for_PPAH_1

Genes (6): C2, C3, C4A, C5, C6, C7
Column: mmc1.docx-5-Table_S6_Bond_Lengths_for_PPAH_1; mmc1.docx-9-Table_S10_Bond_Lengths_for_BPAH_1; mmc1.docx-10-Table_S11_Bond_Angles_for_BPAH_1

Genes (5): C12orf57, C2, C5, C6, C7
Column: mmc1.docx-6-Table_S7_Bond_Angles_for_PPAH_2

Genes (5): C2, C3, C4A, C5, C7
Column: mmc1.docx-9-Table_S10_Bond_Lengths_for_BPAH

Genes (5): C2, C3, C4A, C5, C6
Column: mmc1.docx-10-Table_S11_Bond_Angles_for_BPAH

Paper: PMC10987858
